Source: Rummagene, which extracts columns of genes from supplementary tables. Genes are given as human symbols even where the study used another organism, and not in the table's order.

Genes (44): HGF, URI1, COL6A5, ODAD1, KLHL24, PTPN22, BRD10, ST18, WDR19, WLS, THOC2, CEP290, FMR1, JPH4, MARS2, NHS, CPS1, MISO1, CACFD1, ITGB2, ELMO3, CEP78, MAVS, PTPRM, APAF1, ATP13A1, CYP3A4, ZNF724, HLA-DRB5, RNF212, TTN, FILIP1, RUSF1, FCN1, MTCL2, DISP1, MPO, SETD1A, ZNF865, ANKFN1, LGALS12, FAM78B, YTHDF1, RBM25
Column: 41436_2019_743_MOESM1_ESM.docx-2-Gene
Caption: other individuals described in this paper. All affected individuals underwent detailed clinical phenotyping (Table **S1**)  Supplementary Material

Paper: PMC7200597
